Source: Rummagene, which extracts columns of genes from supplementary tables. Genes are given as human symbols even where the study used another organism, and not in the table's order.

Genes (11): C2 C6 PLAC8 BBS9 C12orf57 C7 C9 C4A SUPT20H C3 C5
Column: v1.xml-Table_4-Cluster

Paper: PMC13786904
